Paper: PMC12291489
Gene lists read by software from the paper's tables and supplementary files (Rummagene). Names were converted to human gene symbols, whatever the organism studied; row order is not kept.

Column: 12964_2025_Article_2356.nxml-Table_1-EMT-TF
Genes (12): FOXC2, GSC, KLF8, PRRX1, SNAI1, SNAI2, SOX9, TCF3, TWIST1, TWIST2, ZEB1, ZEB2

Column: 12964_2025_2356_MOESM3_ESM.docx-0-ID
Genes (14): CDH1, CDH2, GAPDH, GPX3, MMP9, MYC, SNAI1, SNAI2, TGFB1, TWIST1, TWIST2, VIM, ZEB1, ZEB2
